Paper: PMC4483317
Gene lists read by software from the paper's tables and supplementary files (Rummagene). Names were converted to human gene symbols, whatever the organism studied; row order is not kept.

Column: AJMB-7-69.nxml--Formulation_number
Caption: R-squared (r2) obtained from linear regression analysis of CPFX release data is presented in **table 3**  R-squared (r2) obtained from linear regression analysis of CPFX release data which fitted in different release kinetic modelsF1F4F5F6F7
Genes (7): F8, ATP5PF, F2, F3, F7, F5, F9
